Paper: PMC4962348
Gene lists read by software from the paper's tables and supplementary files (Rummagene). Names were converted to human gene symbols, whatever the organism studied; row order is not kept.

Column: 12885_2016_Article_2596.nxml--5_Gene
Caption: gene fusion events, SOAPfuse algorithm [17] was used. In this study, a total of **2**  Summary of in-frame gene fusionsNGR1WFDC3PANX1C9orf86CRTC2TNFRSF1ALDHAYBX1SEPT9NOC4LEEF2ZNFX1WFDC12POLQCMTM1BCAP29MOBKL3NACASUPT4H1UBL4AWTIPC19orf18NOP58RPL0ALBPIRPOU2F3EIF4A1C20orf24
Genes (30): RPS15A SARAF FGG RNF43 TPT1 HSPE1 DDX27 ZMYND8 CCDC183 TNNC2 CAPN15 SLC39A1 UBA2 KIF3B OAF SCNN1A HSP90AA1 RUVBL1 GTF2E2 TGIF2 DUS4L CALR SENP3 ACE2 ZNF606 PRIM1 CKLF SLC10A3 HEPHL1 GSK3B

Column: 12885_2016_Article_2596.nxml--3_Gene
Genes (27): NACA LDHA CMTM1 ZNFX1 YBX1 ALB SEPTIN9 PANX1 MOB4 C19orf18 EIF4A1 SUPT4H1 RAB5IF NOC4L BCAP29 WFDC3 NOP58 CRTC2 WFDC12 RABL6 POU2F3 TNFRSF1A PIR POLQ UBL4A EEF2 WTIP
